Paper: PMC12757297
Gene lists read by software from the paper's tables and supplementary files (Rummagene). Names were converted to human gene symbols, whatever the organism studied; row order is not kept.

Column: Supplementaryfile1.pdf-0-DDX46_Prp5
Genes (50): EEF2, HNRNPU, HNRNPL, HNRNPH2, HNRNPR, DHX9, RPS3, HNRNPA3, SLC25A6, DHX15, HNRNPK, SFPQ, DDX46, HNRNPF, GAPDH, BCLAF1, SRSF7, HNRNPA1, RACK1, CAD, RPL4, HSP90AB1, RPS20, RPL13, TUFM, TCP1, PRDX1, HNRNPA2B1, HNRNPDL, RPS23, EEF1A1, SLC25A5, SRSF1, DDX39A, RPS11, PRKDC, HNRNPD, KHSRP, HNRNPH1, PCBP2, FASN, HNRNPAB, PCMT1, DDX39B, HSPA1A, RPS9, PARP1, DDX17, RPL18A, DDX5

Column: Supplementaryfile1.pdf-0-DDX23_Prp28
Genes (50): SYNCRIP, DHX15, FUS, HNRNPL, HNRNPU, HNRNPF, HNRNPD, FUBP1, EEF1A1, HNRNPH2, UBA1, HNRNPAB, BCLAF1, SFPQ, RPS3, DDX39A, DDX39B, DHX9, HNRNPA3, RBMX, FASN, SLC25A5, HNRNPA2B1, PCMT1, HNRNPH1, SRSF1, HSPA8, PRKDC, DDX17, HNRNPR, HSP90AB1, SUPT5H, EEF2, DDX3X, SLC25A6, HSPA1A, DDX5, PARP1, RPL4, ILF3, HSP90AA1, HNRNPA1, TUFM, DDX23, SRRT, KHSRP, HNRNPK, SRSF7, MCM3, HNRNPDL

Column: Supplementaryfile1.pdf-0-DHX16_Prp2
Genes (50): DHX9, RPS9, RPL4, DDX17, MCM7, KHSRP, RPS11, RPL11, HNRNPAB, PCBP1, EEF1A1, PRKDC, RPS20, PCBP2, DDX5, RPL17, DHX16, HSP90AB1, H4C1, SLC25A6, HNRNPD, HNRNPH2, SLC25A5, EEF2, DDX39B, RAN, RPS23, DDX39A, GAPDH, RPL13, RACK1, HNRNPU, PARP1, HNRNPK, HNRNPH1, HNRNPA1, RPS3, HNRNPA3, RPS2, HNRNPDL, DHX15, SRSF7, PCMT1, HNRNPR, HSPA1A, RPL18A, RPS16, SRSF1, TUFM, HNRNPA2B1

Column: Supplementaryfile1.pdf-0-DDX48_eIF4A3
Genes (50): SRSF7, HNRNPU, RACK1, SLC25A5, TUFM, HSP90AA1, RPL4, HNRNPA2B1, HNRNPDL, RPS9, DDX3X, HSP90AB1, HNRNPR, HNRNPL, RPL17, PARP1, HSPA8, DDX5, GAPDH, HNRNPH1, EIF4A1, RPS3, HSPA1A, HNRNPA1, MCM7, PCBP2, RPL18A, FASN, SYNCRIP, DHX9, PRKDC, PCMT1, EEF2, PCBP1, EEF1A1, HNRNPA3, RPS23, KHSRP, HNRNPH2, PRDX1, DDX17, RPL13, SRSF1, HNRNPD, DHX15, HNRNPK, EIF4A3, DDX39B, HNRNPAB, SLC25A6

Column: Supplementaryfile1.pdf-0-DHX38_Prp16
Genes (50): PARP1, HSPA1A, PRDX1, HNRNPK, SRSF1, HNRNPDL, RPS9, DDX3X, EIF4A1, SFPQ, HNRNPH1, HNRNPA0, DDX5, HNRNPA2B1, HNRNPR, RACK1, HNRNPA1, RPS23, RPL4, SLC25A5, SYNCRIP, DHX15, DDX17, DDX39B, RPL13, SLC25A6, PCMT1, EEF1A1, EEF2, HSP90AA1, FUS, PRKDC, HNRNPH2, HSPA8, FASN, HNRNPA3, HNRNPAB, RPS20, HSP90AB1, RPL17, DHX9, KHSRP, HNRNPL, RPS16, TUFM, HNRNPU, SRSF7, HNRNPD, RPS3, DHX38

Column: Supplementaryfile1.pdf-0-DHX8_Prp22
Genes (50): HNRNPA2B1, HNRNPA1, RPL4, HNRNPK, GAPDH, PCBP2, HNRNPR, PCBP1, RPS3, HSP90AA1, RACK1, HSP90AB1, SLC25A6, DDX3X, HNRNPH2, HNRNPU, RPS16, EEF2, SRSF1, RPS9, TUFM, RPS11, SRSF7, HNRNPA3, PRKDC, CAD, PCMT1, RPL11, RPS20, EIF4A1, HSPA8, HNRNPF, HNRNPA0, HNRNPH1, DHX15, HSPA1A, DHX8, SYNCRIP, SLC25A5, DHX9, DDX5, SFPQ, DDX17, RPL13, EEF1A1, KHSRP, HNRNPDL, PARP1, HNRNPD, PRDX1

Column: Supplementaryfile1.pdf-0-TNPO3
Genes (50): HNRNPL, PARP1, PCBP2, DDX39B, EEF1A1, PCMT1, DDX17, HSPA8, SYNCRIP, UBA1, KHSRP, RPS3, TUFM, HNRNPU, HNRNPA3, ILF3, FASN, TNPO3, FUBP1, RPS16, HSP90AB1, SFPQ, DHX9, HNRNPA0, HNRNPH1, HNRNPH2, HNRNPD, EEF2, HNRNPA2B1, DHX15, SRRT, HNRNPDL, HSPA1A, HNRNPAB, DDX5, SLC25A5, RPS9, PRDX1, PRKDC, DDX39A, MCM3, RPL4, HNRNPR, RPL13, SRSF1, HNRNPA1, HNRNPF, HSP90AA1, HNRNPK, SLC25A6

Column: Supplementaryfile1.pdf-0-SRRM2
Genes (50): HNRNPK, RACK1, PCMT1, RPS14, HSP90AB1, PCBP2, RPS23, RPL23, RPL10, HNRNPA1, PHGDH, RPL18A, SRSF7, HNRNPA2B1, DHX9, DDX5, EEF1A1, PCBP1, RPL4, DDX17, HNRNPH1, EEF2, SLC25A5, RPL11, SRSF1, HSPD1, RPS4X, RPL17, SRSF3, GAPDH, HNRNPU, RPS11, RPS15A, TUFM, MCM7, H2AC4, RPS16, RPS20, HNRNPA3, RPS9, RPS3, H3C1, PRKDC, RPL22, UBB, HSPA1A, PRDX1, RPL19, RPL13, HNRNPF

Column: Supplementaryfile1.pdf-0-APEX-SRSF1
Genes (49): PSME3, DDX17, SRRM2, UBA1, HNRNPD, DDX39B, TKT, HNRNPR, NUCLEOLIN, HNRNPAB, HSPA1A, HNRNPU, EFTUD2, HNRNPA3, MCM3, PARP1, MATR3, MCM2, SUPT5H, HNRNPF, HSPA8, HSP90AB1, DHX9, SNRNP200, HNRNPA1, SYNCRIP, DDX3X, ILF3, HSP90AA1, RCC2, SFPQ, DDX5, SRSF1, KHSRP, TRIM28, XRCC6, PTBP1, DHX15, HSPA4, DDX39A, GMPS, SF3B1, HNRNPK, EEF2, HNRNPH1, FASN, VCP, HNRNPL, PRPF8

Column: Supplementaryfile1.pdf-1-MTHFD1
Genes (55): MATR3, PKM, UBA1, RPS2, RPL19, PHGDH, ATP5F1A, NPM1, MCM7, RPS8, RPL10, HNRNPM, RPL27A, HSPD1, HNRNPA0, RPS16, SRSF3, MCM3, ARL6IP4, NUCLEOLIN, H2AC4, RPL7, RAN, PRDX6, FUS, MCM5, RPL22, H4C1, RPS6, H3C1, UBB, EEF1G, RPL9, AHSA1, RPS3A, H2BC12, RPS15A, SRSF2, HSPA8, DYNC1H1, PCBP1, EIF4A3, CFL1, RPL23, SRRT, MCM6, RPS4X, RPL17, RBMX, RPL11, ILF3, RPS14, DDX3X, SYNCRIP, PTBP1

Column: Supplementaryfile1.pdf-1-NCL
Genes (57): SRSF2, BUB3, PCBP1, RPS20, RPS16, RPL19, RPS2, NPM1, RPS4X, EIF4A3, PHGDH, RPS9, THRAP3, SRSF6, GAPDH, ATP5F1A, PRDX2, RPL13, RPS23, RAN, ANXA7, TAGLN2, RPL11, PRDX6, MCM6, HSPD1, CFL1, RPL10, RPL18A, TCP1, RBM4, HNRNPM, PCBP2, HNRNPA0, SNRNP70, H2BC12, CAD, MTHFD1, SRSF3, EIF4A1, RPL17, RPS3A, FMC1, PTBP1, RACK1, RCC2, EEF1G, PKM, RPS11, U2AF2, DAZAP1, MCM7, PRDX1, ELAVL1, KHDRBS1, SRSF9, MCM5

Column: Supplementaryfile1.pdf-1-PRDX1
Genes (53): RPL27A, DYNC1H1, FASN, CCT3, NPM1, UBB, RBMX, NSUN2, RPL28, TAGLN2, RPL7, MCM3, H3C1, SRRT, SFPQ, HSPA8, EIF4A1, RPL36A, DDX3X, HNRNPF, AHSA1, SYNCRIP, HNRNPL, RPL22, HSPD1, MCM6, TCP1, RPL19, RPL23, H2BC12, CFL1, RPS3A, RPS6, MTHFD1, RPS15A, PKM, PTBP1, UBA1, RPL10, SRSF3, ILF3, PHGDH, HNRNPA0, CAD, PRDX6, H2AC4, RPS14, HNRNPM, RPS4X, MCM5, SRSF2, ATP5F1A, BCLAF1

Column: Supplementaryfile1.pdf-1-RPS15A
Genes (57): HNRNPF, RPS2, HNRNPA0, MCM3, RPS3A, TCP1, SFPQ, RPL27A, RPS11, LDHA, CAD, SRSF2, RPL19, RPL28, RPL24, RPL7, FUS, BCLAF1, EIF4H, PHGDH, RPL23, UBA1, PKM, RPL22, RAN, ANXA7, SRSF3, MTHFD1, CFL1, RPL10, RBMX, H2AC4, TAGLN2, ILF3, HNRNPM, RPS14, RPS20, ELAVL1, HSPD1, RPS16, SRRT, H3C1, PTBP1, RPL11, UBB, DYNC1H1, PRDX6, DAZAP1, H2BC12, RPS4X, FUBP1, H4C1, RPS6, MCM6, AHSA1, RPS12, ATP5F1A

Column: Supplementaryfile1.pdf-1-PCBP1
Genes (57): GAPDH, EWSR1, ANXA11, FUBP1, UPF1, RAN, PRDX6, UBA1, AHSA1, PRDX2, CAD, RPS2, HSPD1, TAGLN2, RPL18A, H3C1, RPL10, RPL19, MTHFD1, RPL22, RPL23, PHGDH, TCP1, DYNC1H1, RPS3A, PTBP1, RPS4X, EIF4B, RBMX, SRRT, HNRNPF, LDHA, RPS14, KHDRBS1, FKBP4, PCBP2, RPS15A, RPS11, HNRNPM, SRSF3, ANXA7, ATP5F1A, H4C1, BCLAF1, CFL1, ILF3, RPL27A, H2AC4, MCM7, UBB, MCM3, SRSF6, RPL11, SRSF2, SUPT5H, EIF4H, BUB3

Column: Supplementaryfile1.pdf-1-DDX39B
Genes (46): ATP5F1A, UBB, RPS23, HSPD1, EIF4B, RPL22, RPL27A, RAN, RPS3A, RPS4X, MCM7, AHSA1, TCP1, FASN, HNRNPAB, TAGLN2, H3C1, RPL19, SRSF2, H4C1, RPS14, PABPN1, RPL23, HNRNPL, H2AC4, SRSF3, RPS2, PRDX6, RBMX, IRS4, RPL18A, CFL1, EIF4H, BCLAF1, RPL17, RPL10, UPF1, PRPS1, MTHFD1, RPL28, RPS15A, PHGDH, FUS, MCM6, RPL7, H2BC12

Column: Supplementaryfile1.pdf-1-DDX3X
Genes (57): RBMX, KHDRBS1, RPS2, RACK1, ANXA7, GAPDH, MATR3, MCM5, RAN, FUS, RPL18A, RPS3A, SRSF3, EEF1G, EIF4A1, SRSF7, HSPD1, RPL17, CFL1, TCP1, RPL23, PSME3, RPS6, RPS14, H4C1, PRDX6, ANXA11, BCLAF1, ATP5F1A, RPL10, SRSF2, MTHFD1, SUPT5H, RPS15A, RPL7, CAD, RPS23, ENO1, HNRNPM, RPS4X, RPL11, RPL22, THRAP3, MCM6, PCBP1, RPS11, PRDX2, TAGLN2, RPS20, AHSA1, FMC1, PFN1, MCM7, ELAVL1, SNRNP70, PTBP1, DYNC1H1

Column: Supplementaryfile1.pdf-1-H4C1
Genes (18): AHSA1, RPS2, H2BC12, CFL1, SFPQ, DDX3X, RAN, MTHFD1, BCLAF1, ATP5F1A, TCP1, RPL28, CAD, FASN, HNRNPA0, RPL27A, HNRNPM, RPL7

Column: Supplementaryfile1.pdf-1-DDX21
Genes (57): TAGLN2, MCM6, SRSF9, HNRNPDL, EIF4B, CCT2, HSPH1, HNRNPH2, PCBP1, USP7, CDC5L, SRSF7, HDGF, DDX46, HNRNPC, MCM4, TMPO, ADAR, PKM, DDB1, HTATSF1, ALDOA, HCFC1, CKB, ELAVL1, SRSF3, SF3B2, NASP, TOP1, FUBP1, ENO1, SNRNP70, CTTN, BCLAF1, HNRNPM, PRDX6, PCBP2, EIF4A1, PFAS, PRDX2, SUPT16H, EIF5A, SRRT, ANP32A, ANXA11, RPA1, PRDX1, NONO, MCMBP, DNMT1, SSRP1, EEF1A1, EIF4A3, SUPT6H, GTF2I, SNW1, SF3A1

Column: Supplementaryfile1.pdf-2-H4C1
Genes (29): H3C1, ANXA11, DSP, SERBP1, ALYREF, ENO1, SF1, CKB, RPS6, GCN1, LDHA, SRI, AHSA1, RPS14, RPL9, RPL7, PCNA, RPL23, PABPN1, H2AC4, LDHB, UBB, RPS15A, ANP32A, RPL24, RPL22, PRPS1, RPL28, RPL27A

Column: Supplementaryfile1.pdf-2-PDCD6IP
Genes (31): SERBP1, RPS6, GCN1, TRIM28, NSUN2, PFN1, MCM5, RPL24, RPL7, MATR3, NPM1, EEF1G, PKM, RPL28, ALDOA, RPL21, EIF4A3, DAZAP1, ELAVL1, PLS3, IRS4, RPS12, SNRNP70, H2BC12, UQCRC2, PDCD5, RPL14, PABPN1, CKB, YWHAQ, PRPS1

Column: Supplementaryfile1.pdf-2-H3C1
Genes (28): H2AC4, RPS8, UQCRC2, RPL19, DAZAP1, TRIM28, EWSR1, RPL27A, ZNF703, RPL28, U2AF1, SERBP1, PCNA, ANP32A, IRS4, H2BC12, LDHA, RPS12, GCN1, UBB, RCC2, RPL9, SRSF6, TXN, ALYREF, RBM4, BUB3, PPIL4

Column: Supplementaryfile1.pdf-2-BUB3
Genes (56): THRAP3, YWHAZ, DDX1, BOP1, OTUB1, GLRX3, TCP1, CSDE1, PPM1G, PSPC1, HSPA6, SMARCC1, PPIL4, CMTR1, FMC1, CRKL, PTPN11, PLS3, EIF3L, RBM12, ALYREF, PCMT1, TARDBP, U2AF2, CPSF1, ACTN4, CHD4, SART1, FUS, FKBP4, YWHAQ, ANXA6, EIF4H, NPM1, MCM7, CLTC, CARM1, DDX42, EEF1G, CFL1, H2AX, HNRNPA0, RUVBL1, SND1, TBL3, ANXA7, ILF2, PRPF6, RBM4, KHDRBS1, ACLY, PDCD5, SLC4A1AP, SF1, PPP1R8, SMARCA5

Column: Supplementaryfile1.pdf-3-MDC1
Genes (57): EEF1A2, H4C1, MCM5, PRKDC, SERBP1, ACIN1, EIF4G1, RPL6, CIAPIN1, FLNA, PPP1CC, TUFM, PES1, RBBP7, HSPA4L, GSR, PAPOLA, CNN3, PRMT1, PPIA, USP5, SF3B3, NSUN2, TSR1, POLR2A, NSFL1C, CDC73, GART, RPS10, DNAJC8, RPRD1A, RBMX, DHX16, LYAR, PPA1, API5, UBB, YWHAB, XRN2, YWHAE, ANP32B, RPS3A, FXR1, RBM10, NT5DC1, RBM39, SRSF6, WDR46, XRCC5, GNL3, FAM50A, RSL1D1, PABPN1, PLRG1, SRSF2, TOP2B, CSTF3

Column: Supplementaryfile1.pdf-4-TCOF1
Genes (57): LUC7L3, SRSF10, DNAJA1, SRRM1, HNRNPH3, XPO5, MSH6, FTO, RACK1, ZC3H14, TBCB, HMGB1, PPP1CA, TRMT1, MAP4, DFFA, CCT6A, NOSIP, TTLL12, PDCD6, DIS3, PDLIM1, STRAP, RAN, TCERG1, STIP1, MAPRE1, GAPDH, LDHB, PWP2, SART3, RAVER1, PTBP2, RBBP4, PPP1CB, LDHA, PFN1, UBE2L3, LSM3, IK, UBAP2L, APEX1, H2BC12, CDC37, ATP5F1A, SMNDC1, WDR3, USP15, ANP32E, CCT8, CPNE3, UPF1, H2BC11, RBM26, U2SURP, RPS4X, KPNA2

Column: Supplementaryfile1.pdf-5-ADSS2
Genes (57): RNH1, RIF1, PUF60, EPRS1, SAFB, DDX18, MPG, GSPT1, RPRD1B, ZFR, CDC40, RPL15, CCT4, SF3B4, HNRNPLL, DDX27, SRI, DHX36, CACYBP, TAF15, RPL4, RPS8, PARN, ZNF207, EZR, NXF1, NIFK, PEBP1, SRSF11, BOLA2, RBM3, CWC27, DCUN1D5, NUCKS1, DBN1, U2AF1, ALKBH5, TRA2B, DNTTIP2, NOP2, SLC25A5, PRPF40A, AHCY, APRT, RBM25, DAZAP1, TBCA, PGD, DCTPP1, H2AC4, SUGT1, DHX38, RPA2, PPP2CA, USP39, FOXK1, NOP58

Column: Supplementaryfile1.pdf-6-SFN
Genes (56): PHAX, MTREX, PPP2R2A, GPATCH4, CRK, WDR36, RBM14, PRCC, RPS3, MTHFD1, FUBP3, SON, CSTB, POLDIP3, DUT, YBX1, CAPRIN1, CTBP1, FTSJ3, ACTN1, RPSA, ACP1, C1orf52, SRSF5, HMGB2, ZRANB2, UCK2, BAZ1B, FKBP5, FBXO22, PRPF31, SSB, YWHAG, DCPS, UTP15, RBM22, LARP1, SF3A3, MKI67, BOD1L1, DDX50, DNAJC9, LAS1L, TPM3, RBM8A, FBL, CDK4, ELOA, YWHAH, PSME2, PHGDH, NRDC, TOP2A, PABPC1, PCBP3, CPSF6

Column: Supplementaryfile1.pdf-7-CDV3
Genes (57): PAICS, TSLIG3B, PARK7, NUDC, ACTL6A, RUVBL2, DCAF13, RRP9, AHSA1, LTA4H, EIF3G, GTF2E1, QKI, TLE3, NUDT21, RBM27, CCDC117, CCDC86, PREP, KCTD12, GDI2, NUMA1, CHORDC1, EIF6, SAFB2, CIRBP, UBTF, RRM1, SRSF4, EXOSC10, CTBP2, PDCD11, HNRNPUL1, TP53BP1, ARF3, NOL6, SMARCE1, PSMF1, THOC6, RARS1, MYG1, GSTM3, TEX10, MSH2, CD2BP2, GEMIN5, MAGOHB, TIPRL, PEF1, TTC1, SAE1, ALDOC, IRS4, KRI1, FIP1L1, UTP3, KPNA3

Column: Supplementaryfile1.pdf-8-RPL13
Genes (56): RBM42, HARS1, CSTF1, RPL5, WDR75, SNRPA, RPS12, SARNP, TXN, UGDH, MTA2, TSLIG3A, RBM17, RPS20, KIF4A, CSTF2, PRDX3, ARID1A, CLTA, SMARCA4, MYBBP1A, PRPF4, PQBP1, CLNS1A, RPS2, ZC3HAV1, TIAL1, PPP1R2, CCT5, CSE1L, HNRNPUL2, RECQL, PSME3IP1, PGM3, NUP153, GRB2, UBE2M, NOLC1, NELFE, GTPBP4, PRIM2, EBNA1BP2, SRPK1, TLE4, CHERP, DDX10, SNRPB, UBA6, CBS, HAT1, G6PD, GPKOW, RPS23, RAD23B, RPS16, RPL22

Column: Supplementaryfile1.pdf-9-NAT10
Genes (57): KDM3B, TRA2A, PDE12, RPS6, LUC7L, ERH, WRAP53, PTBP3, POLR2H, RPL18A, PRPF19, ENSA, NME1, PRDX4, RPL12, MRE11, THOC2, UTP14A, HDAC2, FEN1, CARHSP1, DBNL, TRAP1, PCYT1A, TBCE, AMOT, SNRNP40, TPR, RPL18, EIF3CL, PHF5A, THOC3, ANXA5, PDCD6IP, FXR2, RPL11, PRP4K, COIL, H3C1, VRK1, ILKAP, UBXN1, THOP1, AQR, SMU1, HPRT1, FAF1, RPL10, PRPF38B, C9orf78, AASDHPPT, JPT2, EWSR1, PPIE, PSMD10, SNRPE, QRICH1

Column: Supplementaryfile1.pdf-10-POLA2
Genes (57): KRR1, TRMT1L, RPP30, CTNNBL1, RPS11, NUDCD1, CALM1, RGS10, CBX3, POLR1F, MIF, CFDP1, DYNC1H1, SKP1, NKRF, TPX2, PLCG1, CUL4B, FDPS, OTUD5, RPL23, PSMD4, CPSF7, CDK12, VDAC2, CAD, CCT3, WDR43, CANX, WBP2, PRPF39, NOP16, ATXN2L, STAU1, CAPZA1, SNX12, DKC1, EMD, GIPC1, XPO1, GTF2F2, USP14, RFC1, TRIP6, MAT2A, GTF3C5, BRD2, PAPSS1, FHL1, SPDL1, RRS1, PPP4C, CORO1C, FOXC1, HEATR3, CCT7, CSNK2A1

Column: Supplementaryfile1.pdf-11-AIP
Genes (56): CAPZB, CCAR2, HPF1, LBR, SIRT1, POP1, CCDC6, PSIP1, CCNK, RANBP3, CBX5, JMJD6, NOL9, ZNF503, OLA1, DBR1, GTF2F1, MYCBP, YY1, FMR1, ESYT1, HDLBP, RPS15A, VBP1, CNBP, SDCBP, PAK2, ATP1A1, MEPCE, LANCL1, WTAP, RPL8, WDR18, RPL9, EEF1B2, GSTO1, STEEP1, NOP56, PFN2, POLA1, PELP1, WAPL, MTPN, RRP12, ASNS, SKIC8, CTCF, DEK, TRIP12, TDP2, CAND1, RPS26, HMGB3, ARIH1, RO60, RNPEP

Column: Supplementaryfile1.pdf-12-MAPKAPK3
Genes (57): RANBP1, KIF20B, TMA16, RPS9, SUGP1, SCAF11, RBBP5, PHF3, HDGFL2, PIN1, DHX8, EXOSC3, ABCF1, ZC3H11A, PSMC2, CTPS1, ZC3H4, POLR2D, PUS3, SAP18, PHPT1, CLIC1, MTA1, SEPHS1, SAAL1, PITHD1, ADSL, NARS1, SF3B6, ESS2, WDHD1, PSMG1, PDCD4, DACH1, PPIL2, TARS1, BID, POLD2, PWP1, PHIP, ASH2L, C1orf35, BLVRA, RPL3, ZPR1, PGAM1, HMGCS1, BAZ1A, EIF3D, NTMT1, RRP8, SNRPD2, ABCE1, RSBN1L, UHRF1, GTF3C2, RPL17

Column: Supplementaryfile1.pdf-13-CMBL
Genes (57): NKAP, POLR2B, TDP1, UBAP2, USP10, LASP1, SMC4, CNN2, CCAR1, RAD23A, HSF1, STAT3, RCC1, CDK1, AFDN, BCAS2, DSP, FIGNL1, FLNB, RSF1, EIF3F, THUMPD1, FERMT2, MAPRE2, COPS3, CMAS, SNRPB2, NOP14, SPEN, PGK1, HUWE1, SPAG7, NUP43, TIGAR, MPP1, DYNLL1, DMAP1, CWF19L1, NCOA5, TCEA1, ASF1A, NAMPT, TIA1, YLPM1, CAST, PPIG, PPP4R3A, LARP4B, SP1, MPST, AARS1, IGBP1, SRM, TSN, MAPK1, NLE1, C8orf33

Column: Supplementaryfile1.pdf-14-RNF40
Genes (57): DNAJC7, RRP1B, LARS1, FBRS, BCCIP, DDX23, DUS3L, NVL, EEF1D, POLD1, NELFCD, CDK6, INTS3, RPL19, G3BP1, CDKN2A, PGLS, YOD1, STAG2, RAB5C, SLTM, PSMD2, ADNP, EIF3J, SSR4, AIMP2, EPB41L2, UCHL3, RPS27, MED4, CUL2, RBFOX2, HMG20A, GTF2E2, RBM15, DRAP1, DDX20, GINS1, CDK9, PLAA, CSK, LTV1, WDR6, NELFA, ETF1, GATAD2B, GLOD4, YJU2, RNF113A, RTCB, PAXBP1, RPS14, RTF2, PPAT, TCEAL4, NANS, SCAF8

Column: Supplementaryfile1.pdf-15-TFIP11
Genes (54): UBE2S, GINS3, RRP15, S100A11, EIF1, NUDCD2, SCML2, RPN1, EIF1AY, OGFOD1, PSME1, UBE2G1, DHX57, KDM1A, SNCA, RPL23A, RBM34, XRCC1, TWF1, EIF3E, RBBP6, CPSF2, DNAJA2, UBA3, EIF4EBP1, CDK5, GSK3B, RAB1A, USP48, EIF2S1, ISY1, IRF2BP2, RTF1, FRG1, ST13, FSCN1, GLO1, NCOR1, PARG, EXOSC7, GTF3C1, PRPS1, EYA3, WARS1, UAP1, RAB7A, CDC34, GPS1, MAPKAPK2, RTRAF, SPCS2, VCL, PSMC1, DARS1

Column: Supplementaryfile1.pdf-16-Ribosomal
Genes (25): RPL17, RPL19, RPS16, RPS2, RPS15A, RPS3A, RPS23, RPS11, RACK1, RPL23, RPS14, RPS9, RPL27A, RPS3, RPS20, EEF2, RPL13, RPL22, RPS4X, RPL4, RPL18A, EEF1A1, RPL11, RPL10, RPL7

Column: Supplementaryfile1.pdf-16-Splicing
Genes (28): SFPQ, DDX39B, SRSF7, SRSF2, HNRNPA3, KHSRP, HNRNPR, HNRNPU, HNRNPK, DDX17, HNRNPA0, HNRNPF, SYNCRIP, RBMX, HNRNPH2, HNRNPA2B1, DDX5, DHX15, HNRNPAB, HNRNPD, SRSF3, DDX3X, HNRNPH1, PCBP1, SRSF1, HNRNPA1, HNRNPL, HNRNPDL

Column: Supplementaryfile1.pdf-16-Other
Genes (30): DHX9, FASN, PARP1, SLC25A5, SLC25A6, CAD, TCP1, PRDX1, MCM7, BCLAF1, RAN, H2AC4, HSPA1A, PCMT1, CFL1, UBB, GAPDH, HSP90AB1, ATP5F1A, HSPA8, PRKDC, PRDX6, AHSA1, H4C1, HSPD1, PHGDH, PCBP2, H3C1, H2BC12, MTHFD1
